Paper: PMC9601087
Gene lists read by software from the paper's tables and supplementary files (Rummagene). Names were converted to human gene symbols, whatever the organism studied; row order is not kept.

Column: cells-11-03258.nxml--Gene_Symbol_and_Name
Genes (22): ADAM12 ADGRL3 AKAP6 ANGPT1 C1QTNF1 C3orf70 CCN4 CPXM2 HUNK ID4 KRT19 MMP2 MYOM1 PCDH1 PLXNA4 PRLR SEMA6D SHROOM2 SORCS2 VDR XPO6 ZFP36L1
